Gene lists read by software from the paper's tables and supplementary files (Rummagene). Names were converted to human gene symbols, whatever the organism studied; row order is not kept.

Genes (5): TTN, BAP1, FAT4, NF2, OBSCN
Column: main.nxml-Table_1-Unnamed_2

Paper: PMC11214452
